Paper: PMC6219011
Source: Rummagene, which extracts columns of genes from supplementary tables. Genes are given as human symbols even where the study used another organism, and not in the table's order.

Column: 12711_2018_428_MOESM3_ESM.xlsx-Ad_f3_Intersected_CNVs_min_2-Gene_symbol
Caption: Intersecting CNVR across all lines and panels resulted in 41**3**  Additional file 3: Table S3. Intersected CNVR identified in at least two individuals. The table contains all intersected CNVR identified in at least two individuals within a line after intersecting within panels. For each CNVR coordinates, length and all overlapping genes are provided
Genes (2071): AACS AANAT AARS1 AATF ABCA12 ABCA8 ABCA9 ABCB11 ABCC2 ABCC4 ABCC5 ABCC8 ABCD3 ABCE1 ABHD11 ABHD12B ABHD17C ABI1 ABL1 ABLIM3 ABTB1 ACACA ACAN ACAT2 ACBD5 ACER1 ACER3 ACKR2 ACLY ACMSD ACO2 ACOT8 ACOX2 ACSBG1 ACSBG2 ACSF2 ACSL1 ACSS2 ACTR2 ACVR2B ACYP2 ADA2 ADAM10 ADAMTS15 ADAMTS20 ADAMTS3 ADAMTSL5 ADAP1 ADCY9 ADCYAP1 ADCYAP1R1 ADGRA1 ADGRA2 ADGRD1 ADGRL3 ADIPOQ ADIPOR1 ADORA1 ADPRHL1 ADRB3 ADSS2 AFMID AGBL1 AGBL3 AGK AGPS AGTRAP AHCYL1 AHSG AJAP1 AK1 AKAP10 AKAP11 AKAP17A ALG1 ALG12 ALG6 ALX3 AMOT AMT ANAPC1 ANAPC10 ANAPC4 ANGPTL3 ANK2 ANK3 ANKRD11 ANKRD16 ANKRD2 ANKRD24 ANKRD27 ANKRD28 ANKS1A ANKZF1 ANO3 ANO4 ANO5 ANO9 ANXA6 ANXA7 AP4S1 APBA3 APLP2 APOA1 APOA4 APOA5 APP AQP12A ARF6 ARFGAP3 ARFRP1 ARHGAP15 ARHGAP19 ARHGAP20 ARHGAP39 ARHGAP8 ARHGEF10 ARHGEF17 ARHGEF4 ARHGEF9 ARID1B ARIH1 ARIH2 ARL11 ARL13A ARL13B ARL4C ARL9 ARNT2 ARPC5L ARRDC4 ASB13 ASB15 ASB3 ASCC3 ASCL4 ASH1L ASH2L ASIC2 ASIC4 ASMT ASTN2 ATCAY ATG4C ATIC ATP10B ATP13A3 ATP1B1 ATP5MC3 ATP6AP1 ATP6V0A1 ATP6V0A2 ATP6V0E2 ATP6V1A ATP6V1E1 ATP7A ATP8B3 ATP9A ATRNL1 ATRX ATXN3 ATXN7 AVEN AXDND1 B4GALT3 B4GALT4 BACE1 BAG1 BAG4 BAIAP2L2 BANP BARD1 BCAS3 BCL2 BCL2L1 BCL2L13 BCL2L14 BCL6 BCO1 BCO2 BCR BCS1L BEND2 BEST1 BHLHE23 BICD1 BLK BLOC1S5 BLTP3A BMP6 BMPR1B BMPR2 BNIP3 BOK BORCS8 BPIFB2 BPIFB3 BPIFB6 BRAF BRCA1 BRD2 BRD3 BRI3BP BRSK2 BRWD1 BSDC1 BTBD1 BTC BTN1A1 BUB3 C12orf43 C15orf40 C15orf61 C17orf58 C5 CA12 CAB39L CABLES1 CACNA1C CACNA1G CACNB1 CALHM1 CALHM3 CALM1 CALM2 CALML3 CALN1 CAMK2G CAND2 CANT1 CAPN15 CAPN6 CAPRIN1 CARD11 CARD19 CARS2 CASKIN2 CASP1 CASQ2 CASTOR1 CASZ1 CAVIN1 CBLB CBS CBX2 CBX8 CCDC157 CCDC167 CCDC177 CCDC28B CCDC39 CCDC40 CCDC50 CCM2L CCN6 CCNB3 CCNE1 CCNI CCNK CCNL1 CCNT2 CCNY CCR10 CD247 CD2AP CD4 CD74 CD8A CDADC1 CDC27 CDH1 CDH13 CDH2 CDH20 CDH22 CDH23 CDHR2 CDK12 CDK14 CDK5RAP1 CDK6 CDKAL1 CDKL1 CDKN1B CDR2 CDS1 CDT1 CECR2 CELA2A CENPP CENPT CENPU CEP131 CEP15 CEP164 CEP350 CEP41 CEP63 CEP95 CEPT1 CERS6 CETN1 CFAP161 CFAP52 CFAP69 CFAP73 CFAP74 CFAP90 CGN CHAC1 CHAD CHADL CHAF1A CHCHD6 CHD1L CHD4 CHM CHMP6 CHN1 CHN2 CHP1 CHRD CHRDL2 CHRM4 CHRNA1 CHRNB4 CHRND CHRNG CHST1 CHST10 CHST14 CHSY1 CIAO2A CIAO3 CIB2 CILK1 CISD1 CISH CKAP2 CLASP1 CLCN2 CLCN3 CLCN6 CLDN19 CLDN2 CLDN3 CLEC18B CLIP1 CLP1 CLSTN1 CLUL1 CMKLR2 CMPK1 CNGA2 CNIH3 CNKSR2 CNNM1 CNOT9 CNP CNTF CNTN5 CNTNAP1 CNTNAP5 COASY COBL COCH COL20A1 COL23A1 COL27A1 COL5A1 COL6A1 COL9A2 COL9A3 COLEC12 COMMD7 COPB1 COPB2 COPG2 COPS3 COPS9 COQ9 COX15 COX19 COX20 COX7B CPA1 CPA2 CPA5 CPNE2 CPSF2 CPT1A CRACR2B CRB1 CREB3L2 CRELD2 CRHR1 CRNN CRTAC1 CRTC1 CRY1 CRY2 CRYBA2 CRYBA4 CRYL1 CSNK1A1 CSNK2A1 CSPG4 CSRP1 CSTF2 CSTF3 CTDSP1 CTDSPL2 CTNNA3 CTNNBL1 CTSS CUBN CUEDC2 CUL3 CUTA CUX2 CWC25 CXCR4 CYFIP1 CYGB CYP2R1 CYP46A1 CYSLTR1 CYTH1 CYTIP CZIB DAAM1 DAB1 DAB2IP DACH2 DACT1 DAGLB DARS1 DARS2 DAZAP1 DBNDD1 DCAF5 DCAKD DCHS1 DCUN1D2 DCX DDAH1 DDHD1 DDOST DDR1 DDX10 DDX5 DDX54 DDX55 DEF8 DENND1A DENND1B DENND2D DENR DEPTOR DES DESI1 DGCR2 DGKG DGKH DGKI DGKK DGKZ DHRS7B DHRS9 DHX37 DHX58 DIAPH3 DICER1 DIRAS1 DIS3L2 DIXDC1 DLAT DLG1 DLL4 DMAC2L DMAP1 DMBX1 DMC1 DNAAF2 DNAAF6 DNAH3 DNAH8 DNAJB2 DNAJC19 DNAJC3 DNAJC9 DNM1 DNMBP DNPEP DNTTIP1 DOC2B DOCK3 DOCK4 DOK3 DOK5 DPF3 DPH1 DPM2 DPP10 DPYSL3 DPYSL4 DRC11 DRC4 DRC5 DRC8 DRC9 DSCAM DTHD1 DTL DTNA DTX4 DUSP12 DUSP15 DUSP18 DUSP22 DUSP4 DUSP8 DVL1 DYNC1I1 DYNLT1 DYSF E2F4 EAF2 EBF2 ECD ECE2 EEF1B2 EEF1E1 EEF2K EEF2KMT EEIG1 EFCAB11 EFCAB6 EFHB EFHD1 EFL1 EIF2B1 EIF2B5 EIF2D EIF3I EIF3J EIF4A2 EIF4E2 EIF4E3 EIF4EBP1 EIF4ENIF1 EIF5 EIPR1 ELAVL1 ELF1 ELOVL3 EME1 EML5 EMX2 ENDOV ENGASE ENTPD7 EP300 EP400 EPB41 EPC2 EPHA10 EPHA4 EPHA5 EPHB1 EPN3 EPYC ERBB4 ERC2 ERH ERI3 ERMN ESR2 ETF1 ETFA ETFBKMT ETV3 ETV5 ETV6 EVA1A EXD2 EXOC2 EXOC3L1 EXOC4 EXOC6B EXOG EZH1 EZR F13A1 F3 FAAH FAAH2 FADS1 FADS2 FAHD1 FAM107A FAM124B FAM149B1 FAM163A FAM167A FAM168A FAM168B FAM185A FAM3D FANCD2 FAP FAR2 FARP1 FAT3 FBH1 FBLIM1 FBLN5 FBRSL1 FBXL15 FBXL18 FBXL4 FBXO11 FBXO15 FBXO21 FBXO47 FBXW8 FCHSD2 FERMT2 FETUB FEV FEZ2 FEZF2 FGD3 FGF16 FGF7 FGGY FGL2 FHIT FHOD1 FIBCD1 FICD FITM2 FKBP1C FLCN FLII FLRT3 FLT4 FMNL2 FN1 FNDC1 FNDC3A FNDC3B FOLR1 FOS FOXN3 FOXP1 FRMD1 FSCN2 FSHR FTH1 FUNDC1 FXR1 G2E3 G3BP2 G6PC2 GAB3 GABBR2 GABRA1 GABRA6 GABRE GABRP GAL3ST1 GAL3ST2 GALNT11 GALNT14 GALNT16 GALNT17 GALNT2 GALNT9 GAP43 GAPDH GAPVD1 GAS2L3 GAS6 GATA4 GATA6 GBF1 GBP1 GCNT2 GCNT7 GDAP1L1 GDAP2 GDPD2 GDPD4 GEMIN2 GEMIN4 GFM1 GFRA1 GHDC GHRL GJD4 GLB1L GLOD4 GLT1D1 GLT8D1 GNAO1 GNAT1 GNB1 GNB1L GNG2 GNL3 GNPNAT1 GOLGA2 GOLPH3L GON4L GOT1 GPAM GPAT3 GPATCH2L GPBP1L1 GPC3 GPC4 GPC5 GPC6 GPD1L GPI GPNMB GPR27 GPR39 GPX3 GPX4 GRAMD1B GRAMD2A GRB2 GRHL3 GRID2 GRIK2 GRIK3 GRIN1 GRIN2A GRIP1 GRK5 GRK6 GRM1 GRM2 GRPEL2 GSN GSS GTF2E2 GTF2F2 GTF2H3 GTPBP4 GTPBP6 GTSF1 GUCA2A GUCY2C GZMM H3-3B H4C2 HACD2 HAGH HAGHL HAPLN3 HBS1L HCK HCN4 HCRT HDAC3 HECTD1 HECW2 HELZ2 HES1 HGS HINFP HIPK2 HIPK3 HMOX2 HNF1A HNF4A HNRNPAB HNRNPU HOGA1 HOOK1 HOPX HOXB1 HOXB2 HOXB4 HOXD10 HOXD4 HOXD9 HPF1 HPS1 HPS5 HPSE2 HRG HS1BP3 HS2ST1 HS3ST6 HS6ST1 HSD17B1 HSF2BP HSP90AB1 HSPA5 HSPA9 HSPB9 HTR2B HYAL1 HYAL2 HYAL3 HYCC2 HYDIN HYKK IDH1 IDI1 IFFO1 IFI27L2 IFT20 IFT43 IFT56 IGDCC3 IGDCC4 IGF2BP3 IGFBP5 IGHMBP2 IGLL1 IGSF6 IKBKE IKZF2 IL13 IL15 IL15RA IL17B IL17C IL17RD IL18 IL19 IL1RAPL1 IL33R IL4 IL4I1 IMPDH2 INA INCENP ING1 ING4 INO80 INPP5A INTS1 IP6K1 IPMK IPO7 IQCB1 IQCH IQSEC3 IQUB IRAK2 IRF4 IRS4 ISCU ITGAV ITGB3BP ITGB4 ITGB8 ITIH2 ITIH3 ITIH5 ITPR3 IYD JADE1 JADE2 JADE3 JAKMIP3 JAM3 JARID2 JCAD KANSL1 KANSL1L KAT14 KAT2A KATNBL1 KAZALD1 KBTBD8 KCNC1 KCNE3 KCNH4 KCNIP1 KCNJ11 KCNJ4 KCNK1 KCNMA1 KCNQ2 KCNRG KCNS1 KCTD1 KCTD15 KCTD4 KCTD6 KDSR KHDC4 KIAA0232 KIAA0319L KIAA0513 KIAA1217 KIAA1549L KIAA2013 KIF1B KIF26B KIF3C KIFAP3 KIZ KLC1 KLF11 KLF12 KLHDC1 KLHDC10 KLHDC2 KLHL1 KLHL2 KLHL29 KLHL33 KLHL35 KLHL4 KLHL6 KMT2A KNDC1 KPNA3 KPNA4 KPNA6 KTN1 KYAT3 L3MBTL2 LAMA4 LARGE1 LARP1B LARP4B LBH LBP LCAT LCMT1 LCORL LCP2 LCT LDAH LDLRAD4 LDLRAP1 LEPR LGALS2 LHFPL6 LHX1 LHX6 LIF LIG3 LIMK1 LIPC LLGL2 LMBRD1 LMOD1 LMOD2 LMTK1 LOXL4 LPAR5 LPAR6 LPIN2 LPP LRCH1 LRCH3 LRG1 LRIF1 LRP1B LRP2 LRP8 LRPPRC LRR1 LRRC75A LRRC8B LRRC8C LRRTM3 LRRTM4 LSM1 LTBP1 LTC4S LY75 LY9 LYPD6 MACC1 MACO1 MAD1L1 MAD2L1 MAFA MAFF MAFK MAGI1 MAGI3 MAGOH MAGT1 MAK MALL MALSU1 MAML1 MAN1C1 MANBA MANEA MANEAL MAP2K5 MAP2K6 MAP3K13 MAP3K15 MAP3K19 MAP4K4 MAP4K5 MAP7D1 MAP7D2 MAPKAP1 MAPKAPK3 MAPRE1 MAPRE2 MAPT MARCHF2 MARK1 MASTL MATK MATN4 MB21D2 MBD4 MBNL2 MBOAT2 MCF2L MCHR1 MCM2 MCM6 MDGA1 MDGA2 MDK ME1 MED13L MED16 MED19 MED24 MEIOB MERTK MEST METAP2 METRNL METTL9 MEX3D MFAP3L MFGE8 MFN2 MFNG MFSD2B MGAT4B MGAT5 MGAT5B MGME1 MICU1 MIEF2 MIER2 MIF MIGA1 MIMS1 MIS18BP1 MKLN1 MKX MLLT1 MLNR MLX MMEL1 MMP9 MMS19 MON2 MORF4L1 MORN4 MPEG1 MPRIP MRM3 MRPL19 MRPL21 MRPL54 MRPS22 MSANTD1 MSI2 MSLN MSRA MSX1 MTARC1 MTF1 MTHFR MTMR3 MTNR1B MTSS2 MUSTN1 MVD MXRA5 MXRA7 MYBPH MYCBPAP MYL3 MYLK MYLK2 MYO1D MYO9B MYOC MYOM1 MYOZ2 MYPN MYRFL NAIF1 NARS2 NASP NAT10 NATD1 NAV2 NAXD NBR1 NCAM1 NCAPD3 NCAPG NCDN NCF2 NCK2 NCKAP5 NCKIPSD NCOA7 NCOR2 NDOR1 NDST1 NDUFA11 NDUFA5 NDUFAF1 NDUFB1 NDUFB6 NDUFS1 NDUFV3 NECAP2 NEDD9 NEK1 NEK3 NEK5 NEK6 NEK8 NEMF NEO1 NET1 NEU4 NEURL1 NEURL2 NEXMIF NF2 NFKB2 NFRKB NFYC NGLY1 NHERF1 NHERF2 NHLH1 NHLRC2 NHS NID2 NIFK NIN NINJ1 NIPA2 NIPAL3 NKAPD1 NKD1 NKRF NLE1 NLK NMI NOC2L NOM1 NOS1 NOTCH1 NOX1 NPAS3 NPFFR1 NPHP1 NPHP4 NPHS2 NPPA NPPC NPRL2 NR1H4 NR6A1 NRAP NRCAM NRDC NRG4 NRGN NRP2 NSD3 NSFL1C NSRP1 NSUN3 NT5C2 NTHL1 NTM NTMT2 NTN3 NTN4 NUBPL NUCKS1 NUDC NUFIP1 NUMA1 NUSAP1 NUTF2 NXN NXPE3 OASL OBSL1 ODAD2 ODAD4 ODC1 OGDH OGFRL1 OIP5 OLA1 OLFML1 ONECUT3 OPA1 OPCML OPTC OR52B6 OR52L1 ORC2 ORC4 ORC5 ORM1 OSBP2 OSBPL8 OSBPL9 OSER1 OSTN OTOA OTUD4 OVOL2 OXSM OXSR1 P2RY1 P2RY6 P3H1 P4HTM PABPC1L PALD1 PALMD PARD3 PARM1 PARP6 PARVB PARVG PASK PAX2 PBX1 PBX3 PCBD1 PCBD2 PCBP2 PCDH11X PCDH15 PCDH19 PCF11 PCGF6 PCSK4 PCYOX1 PCYT1B PDCD5 PDE3A PDE3B PDE5A PDE9A PDGFRA PDHA1 PDLIM5 PDLIM7 PDYN PDZD7 PDZD8 PEAK1 PEBP1 PELI2 PENK PES1 PEX14 PEX26 PFDN4 PFKFB4 PFN3 PGAM1 PGBD5 PGC PGK1 PGM1 PGM2L1 PGRMC2 PHEX PHF11 PHF13 PHF19 PHF20 PHIP PHLDA3 PHLDB2 PHTF1 PHYKPL PI4K2A PIANP PIBF1 PIGN PIGQ PIGR PIK3AP1 PIK3C2A PIK3CB PIK3CD PIK3R2 PIK3R5 PIP4K2B PIP5K1C PISD PITX3 PKD1 PKIB PKNOX1 PKP1 PLA2G6 PLB1 PLCB1 PLCD4 PLCXD1 PLD1 PLEKHB1 PLEKHB2 PLEKHD1 PLEKHF1 PLEKHG4 PLEKHJ1 PLEKHM1 PLEKHM2 PLOD1 PLPP3 PLPP4 PLPPR4 PLPPR5 PLXDC1 PLXDC2 PLXNA1 PLXNA2 PLXNA4 PNN PNPLA2 PNPLA7 PODXL2 POLA1 POLD3 POLDIP2 POLE POLE2 POLG2 POLH POLR2E POLR3E POLR3H POPDC1 POU2AF1 PPA1 PPFIA2 PPFIBP2 PPHLN1 PPIA PPP1R12A PPP1R13B PPP1R14D PPP1R3A PPP2CA PPP2CB PPP2R2A PPP2R2B PPP2R3B PPP3CB PPP6C PPTC7 PRAG1 PRDM4 PRICKLE1 PRKAG2 PRKAR1A PRKCD PRKD1 PRKG1 PROK2 PRPF3 PRR35 PRR5L PRSS55 PSMA1 PSMA4 PSMB2 PSMB3 PSMB4 PSMB7 PSMC3IP PSMD1 PSMD11 PSMD5 PSME3IP1 PSMG1 PSMG3 PTBP1 PTCHD3 PTCHD4 PTDSS2 PTGER2 PTGFR PTGFRN PTH1R PTHLH PTK7 PTPN22 PTPRA PTPRE PTPRF PTPRG PTS PTTG1IP PUM2 PURG PUS1 PWP1 PWWP2B PXK PYGL PYROXD2 QKI QRICH1 QTGAL R3HDM1 RAB10 RAB14 RAB17 RAB34 RAB36 RAB37 RAB3B RAB3GAP1 RAB3IL1 RAB5C RAB6A RABL3 RAC1 RACK1 RAD21L1 RAI2 RALGPS1 RAMAC RAMP1 RANBP1 RANBP3 RANGAP1 RAP1GDS1 RARB RASA3 RASGEF1A RASL11B RAX2 RB1 RB1CC1 RBBP4 RBBP6 RBBP7 RBFOX2 RBL2 RBM19 RBM33 RBM43 RBM44 RBM45 RBMS3 RBP2 RBPJL RBX1 RCBTB1 RCBTB2 RCHY1 RCOR1 RDM1 RECQL5 RELL2 REPS2 RERE RETREG3 REXO1 RFC3 RFC4 RFFL RFLNA RFLNB RGL1 RGN RGS10 RGS6 RGS8 RHBDF2 RHOB RHOV RIF1 RIMS3 RIN3 RIT1 RLF RND3 RNF121 RNF130 RNF166 RNF169 RNF185 RNF208 RNF220 RNF25 RNFT2 RNGTT RNMT RNPC3 RNPEPL1 ROBO1 RP2 RPA1 RPL23 RPL23A RPL32 RPL35A RPL7L1 RPP30 RPRD1B RPRD2 RPS11 RPS14 RPS15 RPS29 RPS6KA2 RPS6KA3 RPUSD1 RRBP1 RRM1 RSBN1 RSPO4 RSPRY1 RTCB RTEL1 RTF2 RTN4R RUBCN RUFY3 RUNDC3A RXYLT1 SAAL1 SAP30BP SAR1A SARM1 SASH1 SATB2 SBDS SCAF11 SCAI SCFD1 SCML2 SCN1A SCN3B SCN4B SCN9A SCRT2 SCTR SCUBE1 SDC4 SDCBP2 SDCCAG8 SDHD SDK1 SEC13 SEC14L3 SEC23A SEC63 SEMA3B SEMA5B SEMA6B SEMA7A SENP5 SENP6 SENP8 SEPTIN11 SEPTIN6 SERINC3 SERPINB12 SERPINB5 SERPING1 SETDB1 SETDB2 SF3A1 SF3A2 SFMBT1 SFRP5 SFXN3 SFXN5 SGK1 SGPL1 SGPP2 SGSH SGSM2 SGTA SH2B3 SH2D1A SH2D3C SH3BP4 SH3KBP1 SH3PXD2A SH3RF1 SHC2 SHH SHMT1 SIAH3 SIGIRR SIK3 SIM1 SINHCAF SIRPA SIRT6 SKP1 SLAMF8 SLC11A1 SLC12A8 SLC13A2 SLC15A2 SLC17A9 SLC18B1 SLC1A6 SLC20A1 SLC22A13 SLC22A23 SLC24A3 SLC25A13 SLC25A25 SLC25A28 SLC25A29 SLC25A3 SLC25A43 SLC25A48 SLC25A5 SLC26A11 SLC26A6 SLC29A1 SLC2A12 SLC35B2 SLC35B3 SLC35C1 SLC35E4 SLC35F2 SLC36A4 SLC38A1 SLC38A3 SLC39A10 SLC39A3 SLC39A9 SLC43A3 SLC46A1 SLC4A7 SLC51A SLC52A3 SLC5A7 SLC67A1 SLC6A14 SLC6A17 SLC6A18 SLC6A19 SLC6A4 SLC8A1 SLC9A5 SLC9A7 SLC9A9 SLCO1B3 SLCO1C1 SLCO3A1 SLIT3 SMAD6 SMAP1 SMC3 SMC4 SMCR8 SMG1 SMG6 SMG7 SMIM5 SMURF2 SMYD2 SMYD3 SNRPF SNRPG SNU13 SNX21 SNX5 SNX9 SOCS5 SOCS6 SOD2 SORCS3 SORL1 SOS2 SOX8 SP2 SPACA9 SPAG16 SPATA17 SPATA20 SPC25 SPCS1 SPCS2 SPG11 SPINT1 SPOCK1 SPRYD7 SRGAP2 SRPX2 SRR SRSF3 SRSF5 SSBP1 SSBP3 SSC4D SSR2 SSRP1 ST14 ST6GAL1 ST6GALNAC1 ST6GALNAC2 ST6GALNAC4 ST6GALNAC6 STAG2 STAR STARD3 STAT3 STAT5B STEAP1 STEAP2 STEAP3 STEEP1 STK16 STK17B STK32C STK36 STK38L STK39 STK4 STMN3 STOM STRA8 STS STX12 STX2 STXBP6 SUCLG2 SUGT1 SULF2 SULT1B1 SULT1E1 SUSD6 SYAP1 SYNE2 SYNGR2 SYNPO2 SYT11 SYT12 SYT9 SYTL3 SYTL4 TAF1 TAF11 TAF1B TAF3 TAFA2 TAFA5 TANGO2 TAOK3 TAPBP TARBP1 TBC1D10A TBC1D14 TBC1D16 TBC1D9B TBK1 TBX15 TBXAS1 TCERG1L TCF15 TCF3 TCOF1 TCP1 TCP11L1 TCTN2 TDP1 TEAD1 TEAD4 TECTB TEF TENM1 TENT5C TERT TESC TEX264 TFAM TFAP2A TFRC TGFA TGFB3 TGM2 TGS1 THEMIS THOC2 THOC7 THSD7A THSD7B THUMPD3 TIA1 TIAM1 TIMM10 TIMM17A TIMP2 TJP3 TK1 TLCD1 TLCD3A TLR4 TLX1 TLX3 TMED10 TMEM11 TMEM115 TMEM132B TMEM132D TMEM150A TMEM163 TMEM181 TMEM184A TMEM184B TMEM192 TMEM198 TMEM201 TMEM209 TMEM221 TMEM222 TMEM242 TMEM244 TMEM260 TMEM266 TMEM39A TMEM41A TMEM63A TMEM94 TMEM97 TMPO TMPRSS11F TMPRSS4 TMTC1 TMX1 TNFAIP1 TNFAIP6 TNFRSF21 TNFRSF6B TNIP1 TNIP3 TNK2 TNMD TNNC1 TNNC2 TOLLIP TOMM34 TOP2B TOP3A TOR1AIP2 TOR2A TP63 TPD52L2 TPM3 TPPP3 TPX2 TRABD2B TRAF1 TRAF4 TRAF7 TRAPPC10 TRAPPC6B TRAPPC8 TRIM10 TRIM13 TRIM59 TRIM7 TRIM9 TRIP11 TRMT11 TRMT2A TRPC4 TRPC5 TRPM1 TRPM2 TSC2 TSC22D3 TSHZ2 TSLIG1 TSN TSPAN14 TSPAN6 TSPAN7 TSPAN9 TSPEAR TTC27 TTC29 TTC36 TTC6 TTC7B TTLL4 TTLL9 TTPAL TUBA4A TUBA4B TUBE1 TUBGCP4 TUBGCP5 TUSC3 TWF2 TXLNG TXNDC17 TXNDC5 TYMS TYRO3 TYW1 TYW2 TYW5 UBAP2L UBE2A UBE2C UBE2D1 UBE2E1 UBE2E3 UBE2F UBE2G2 UBE2J1 UBE2O UBE2T UBE3C UBE3D UBIAD1 UBTD1 UBXN4 UBXN6 UCHL3 UCKL1 UGGT2 UGT2A1 ULK1 ULK2 UNC5C UPRT UQCR11 UQCRC1 URI1 USH2A USO1 USP18 USP24 USP33 USP34 USP37 USP38 USP44 USP7 UTS2B UTS2R VAC14 VANGL1 VAV2 VCPKMT VDAC1 VDAC2 VEGFA VEPH1 VHL VMA12 VPS18 VPS36 VPS4B VTI1A VTN VWC2L WASF1 WASL WBP11 WBP4 WDCP WDFY4 WDR3 WDR37 WDR4 WDR5 WDR6 WDR89 WDR91 WDTC1 WEE2 WIPI1 WNT5B WRNIP1 WSCD1 WTAP XIAP XIRP1 XKR6 XKR7 XKRX XPNPEP3 XPO5 XPR1 XRCC3 XRCC6 XRRA1 XYLT1 YES1 YME1L1 YPEL4 YPEL5 YRDC YWHAG YY2 ZBTB18 ZBTB41 ZBTB46 ZBTB8B ZC3H13 ZC3H6 ZC3H7B ZC3HC1 ZCCHC8 ZDHHC1 ZDHHC14 ZDHHC16 ZDHHC5 ZDHHC8 ZEB1 ZFP91 ZFP92 ZFYVE19 ZFYVE21 ZFYVE27 ZGPAT ZIC4 ZMAT5 ZMPSTE24 ZMYM2 ZMYM4 ZNF142 ZNF143 ZNF385B ZNF438 ZNF469 ZNF512B ZNF521 ZNF593 ZNF618 ZNF827 ZNF830 ZPR1 ZRANB3 ZSWIM3 ZZZ3
